Paper: PMC9618568 (part 44 of 47)
Source: Rummagene, which extracts columns of genes from supplementary tables. Genes are given as human symbols even where the study used another organism, and not in the table's order.

Column: 41467_2022_34255_MOESM5_ESM.xlsx-ICB-Unnamed_0
Caption: Supplementary Data 2
Genes (941): MYL6, OSBPL10, FGF14, ITGB6, EVA1C, PLEKHA1, CHCHD3, SCN2A, FBXW11, CCDC186, AFF1, CACNA1C, TCF4, BNC2, TGFBR1, GLDC, HSPA12A, NR3C2, EFHD1, RPS6KA3, STK39, YBX3, STARD13, PDE4D, ABHD18, TNFRSF19, GHR, ANTXR1, COL4A2, PPARGC1A, FRK, RPS24, SF1, HNRNPH1, OGDHL, BMPR1B, NUP160, TBC1D4, PLCE1, TACC2, JAG1, ATL2, DGLUCY, TBC1D14, PDK4, PELI1, DNM3, CDR2, CPM, RALGPS2, CSGALNACT1, UTRN, DPY19L2, RPL39, PITPNC1, ITGA1, LRP6, MYO1B, SDK1, CERS6, HIF1A, DISP1, SKAP1, ACSM2A, NRP1, FNDC3B, RASAL2, KDM7A, MYO10, ACTN1, WDR1, STRN3, CSPP1, HNF1B, THRB, MAL, STXBP3, NR3C1, WWP2, BBS9, ACOT11, SH3TC1, NAV2, SULF1, MYO19, MMP7, CUL5, DNAH7, ARMC9, PTPN1, TMCO4, GALNT18, ASXL3, CRTC1, RIPOR2, PIGR, KIAA1671, DOT1L, ETS1, TFPI, JAZF1, ARHGAP8, TNFSF10, KIF3B, ELF2, MGAT5, CASZ1, TMSB4X, NFKBIZ, RPL13, RAB7A, TGFBR3, APLP2, DSTN, TRIM2, SPTLC3, FRMD4A, TMEM213, TNFRSF11B, AMFR, TACC1, MBOAT2, STPG2, FAM117B, MEIS2, PLCG2, KCTD8, RAD51B, COL4A3, MAML2, PISD, PKP4, JUP, BICD1, CCNH, SGIP1, SYNE1, TMCC1, ABCC1, PTMA, MAGI1, INSR, EPAS1, ATP6V1C2, NRG1, FERMT2, PRPF38B, TENM3, ATP6V1A, SULT1C2, ATP1B3, ST3GAL1, NMD3, EEF1D, PKN2, FGD4, ITGA6, KLHL5, PDE5A, CCDC146, MYO1E, CTDSPL, EGLN1, SRGAP3, SPAG9, MRPL1, TNFAIP2, DOCK10, RAPGEF5, SGPP1, NXN, HIVEP3, UBE2H, FOXP1, APP, SLC16A12, LSAMP, ATP6AP2, ARHGAP26, TPR, ZFPM2, EFCAB6, KCNJ15, DNAAF9, DTNB, IGFBP7, KALRN, HYDIN, SASH1, SGCE, ITGB8, MICU3, KSR2, ATP6V0D2, SHROOM4, FYB2, CLDN1, TNS1, CDK14, CERS4, FAM110B, OSMR, MED15, LAMP1, SMARCA4, CBFB, BCO2, CRIM1, ROBO1, RPL36, IP6K1, NFIB, NALF1, PKHD1, VCAN, PAM, INSRR, DTNA, PI4KA, DHRS3, MACC1, BAIAP2L1, ANO6, DEFB1, POU2F1, LAPTM4A, PLA2R1, RBMS3, ROR1, AP1S3, SESN1, VAPA, MSRB3, KIF16B, SGCD, IFT88, DYNC2I1, B4GALT1, AP2B1, KIF1B, COL4A1, CCN1, FAT1, ENAH, CCNI, UGCG, TPM4, PDLIM1, ITIH5, CFAP221, NUCKS1, TPD52, SLC35F3, THRAP3, RPL41, CACNA1D, EPB41L3, SSBP3, CAPN2, ZCCHC7, GIGYF2, PTPRG, SLC43A2, PDE10A, DCDC1, PTBP3, NHS, AASS, ANXA1, NRG3, LARGE1, UBE3D, ARHGAP6, CALD1, CBLB, PLPP1, PDZD2, PTPRJ, CPNE8, AOPEP, PCSK5, PTPRK, RNF152, MPDZ, CCND3, PRKCE, SLC2A13, ACO2, PITPNM2, PHLDB2, RNF180, CCDC148, HP1BP3, UGGT2, NNMT, PTPRC, MOK, PDLIM5, TOM1L2, DCLK2, ARSJ, TBC1D19, SUGCT, TMBIM6, GALNT7, RALGAPA2, CDH1, TMTC2, TNIK, DST, PRKG1, ABCA5, WFDC2, PHACTR2, PRRC2B, EHBP1, ZSCAN5A, NLGN1, LGR4, LAMC1, DOCK11, SLC26A7, ACTG1, TMEM260, SERGEF, COL27A1, ITGA3, NAMPT, KANSL1L, NEDD9, GLCCI1, MVB12B, CPPED1, MAGI3, LDLRAD4, ATP6V0C, RFX2, PHACTR1, SGPP2, HECTD1, CDKL1, DLG2, CAB39, TMEM87A, CPEB4, ANKS1B, USP9X, TOX3, LRMDA, FXYD2, PPP1R13B, PLPP3, MAGI2, TTC28, THSD4, FAM171A1, KCTD1, PPFIBP1, MUC20, PTGER3, ZNF618, NOX4, XRN1, GLIS3, PPM1E, NCKAP5, CARMIL1, CELF2, PPM1H, PDE1C, UGP2, FBXL20, GMDS, CDC42BPB, RPLP1, RBM39, IL18, FLNB, THBS1, RNF144B, ARL15, ABI3BP, ANK2, RUNX1, TMEM232, GSK3B, SEMA4B, MET, TACSTD2, CD24, ANK3, JUND, DOCK8, MECOM, DEPTOR, CLNK, MYRIP, CDYL, ZFYVE16, SEPTIN11, TMEM178B, SVIL, ADGRL2, CDK17, STIM1, FAM20C, SEMA5A, MRPS6, ZNF331, IQCJ-SCHIP1, HNRNPL, SQSTM1, TMEM51, STOX2, UBE2B, STK3, EFNA5, DGKI, GPI, KATNIP, CADM1, ASAP1, FHL2, ATP11A, TPT1, HSP90B1, COL8A1, CNTLN, CLASRP, EPC1, ALDH1A2, SORBS1, KLF6, OSBPL3, PPM1L, BSG, PXK, FAM168B, RORA, DENND5A, PRICKLE2, SLC4A9, PBX1, GPC5, SINHCAF, BICC1, KIF26B, MYO6, HRH1, FMN1, ZDHHC14, CASR, SLC1A1, RNF19A, FHOD3, PTPRM, WDFY3, RELB, GPHN, SLC26A4, FKBP5, MID1, AFAP1, PLD3, MTREX, FAM193A, GOLGA8B, DENND1B, CCDC198, PARD3, CEP112, SPTLC2, SAMD4A, AFF3, SPATS2, TBC1D1, SLC45A4, VEGFA, SLC25A29, FOXP2, PLCL2, ZHX3, G3BP1, DOP1B, SUSD1, TBC1D32, PDE7B, NUMA1, DAB2IP, PDE1A, DDX3X, STK32B, CRYBG1, RPL13A, CCDC30, SCAI, MIDN, FBXO34, INPP4B, RNF130, HDAC4, QKI, TNFAIP8, PTH2R, ELL2, TTLL5, FAAH2, SARNP, IPCEF1, DYNC2H1, ADAMTS9, MAPKBP1, STK38L, ADGRF1, STAC2, MYH9, COL5A2, HSP90AA1, FREM1, MBD5, PLXNB2, DMXL1, GNAQ, PTPRD, NPNT, MECP2, TEAD1, ITGA2, RPL37A, KIRREL1, SNRNP70, HMBOX1, ESRRG, ABCC3, DEPDC5, RNF150, ABHD3, SPP1, HIPK2, NR4A1, PRKDC, CASK, MGLL, STRN, RNF149, ARAP2, KIF13B, KIFC3, DENND5B, CYTH1, KLHDC10, BBOX1, PRAG1, CA8, NBEA, RALGPS1, TANC1, FNBP1L, DCBLD2, NEK11, SPINT2, SEMA6A, LITAF, LRP2, TBC1D22A, ATP6V1H, AKT3, SMAD2, FILIP1L, RHEB, NEGR1, TRABD2B, PLOD2, PRKD1, LIMS1, DAPK1, ZNF462, PTPN12, PTPN21, RASSF8, OGDH, NRXN3, METTL15, MDFIC, PLCB1, KLHL29, CAPZB, MBOAT1, NRDC, FGF13, RBMS1, MAP2, ATP8B1, LMNA, NEDD4L, ARHGAP10, PLEKHH2, FOXO1, ILF3, NNT, PPP2R5A, IVNS1ABP, EPCAM, ATP13A3, ADCY9, LRRFIP1, PPP1R12A, SIK3, EPB41, SLC22A23, DUSP16, GSE1, CGNL1, DIP2B, ABLIM1, EPHA7, CFAP69, CMTM4, PROM1, EMP1, NEURL1, NFIA, TNRC6A, TOX, TRPM3, TSC22D1, TBL1X, CREB5, CCSER1, SIPA1L1, FIGN, GRB10, ARHGAP29, UGT2B7, CD9, NTN4, SMAD3, GRM8, NOS1AP, SPAG16, CCDC171, BDP1, ADAM10, UACA, TBC1D16, NSUN6, PTH1R, FBN3, SLIT3, COG5, AKAP8L, RCAN2, CYSTM1, LMCD1, WWTR1, ERRFI1, AGO2, QTMAN, FAM20A, LPCAT3, CCM2, CLIP1, PCBP2, MEGF9, DCDC2, MSI2, AGBL4, CFLAR, FBXL7, TLN2, STX16, KIF21A, L3MBTL4, ZBTB20, S100A6, CNOT6L, SNRK, GPAT3, MYOF, HLA-B, PICALM, SLC4A7, CLDN7, FRMD3, ARID4B, SLC12A1, SHANK2, FNIP2, HOXD3, TMTC1, FRAS1, PEAK1, AKAP12, BACH1, CACNA2D3, RBM5, SIPA1L3, EPS8, TGFBR2, TFRC, RBFOX1, SYK, ANXA3, SDC2, TFCP2L1, CPVL, DIP2C, USP54, B2M, DLC1, PNPLA8, CAMKMT, IFNAR2, ELOVL5, BACE2, CLIC4, SEMA3C, FCHSD2, NCOA7, SAMHD1, CRISPLD2, ZNF644, NPAS2, PDE3A, FUS, CAMK2N1, CADPS2, NEBL, KCNT2, SLCO3A1, GRIP1, NINL, GNAS, MPP7, DHX36, DAP, TIMP3, KIZ, CD44, DSCAML1, LAMB1, PAPPA2, UBL3, HOMER1, MAP3K3, CCDC178, ERBB4, ALG13, DOCK9, EGFR, DGKH, LRP1B, CCBE1, KRT7, SLC25A13, IGF1R, CCDC57, ETV6, EIPR1, IGFBP5, MAP3K13, TPCN1, GPX3, ADIPOR2, ABCC5, LYPLAL1, ARHGAP18, HLA-A, ABCB1, ARHGAP24, ZEB1, RALA, RBPMS, ACTR3C, SPATS2L, BHLHE40, ZFAND6, XKR6, ITGAV, PRUNE2, ATP6V0A4, LRRK2, SNTB1, MLXIP, DMD, PLCB4, SYTL2, PLEKHA2, CABLES1, ADAMTSL3, RARB, NCEH1, USP22, TRPC1, CYS1, MAPK10, GALNT14, RAB31, TPM1, PRDM16, GPSM2, MCTP2, HIP1, HOXB3, TBXAS1, SVOPL, ARID5B, PPP3CC, COL4A4, VMP1, IGF2BP2, TRIO, LHFPL6, ITPK1, LPIN2, RHEX, FGFR1, RNF115, ASPH, USP3, PFKFB3, NPAS3, PSAP, BCL2L1, PAX2, GNB1, ZEB2, RASGRF2, KDM4B, GDA, AUTS2, PDGFC, CNNM2, PLEKHG1, FUT8, FRMD4B, RHOBTB1, ADAMTSL1, ATP9A, IQGAP2, VAV2, SKIL, PTPN13, CEP85L, ASXL1, WDR72, ST14, COL6A1, GNAI1, GALNT17, PARVB, PCDH7, PRKAA2, FHIT, STXBP4, CD55, ARFGEF2, HPN, YWHAE, SOX4, ZNRF3, TMEM117, ZNF83, KDM3B, CHD2, INPP4A, FAM120B, PACRG, CDC42BPA, CDH6, ARHGEF7, EPB41L2, ARL17B, NTN1, PLCL1, DYNC2LI1, PAPSS2, WWOX, PPP3CA, KLHL13, EBF1, CORO1C, BMERB1, CTCF, ZNF655, AKAP13, SLC14A2, TCF7L2, NELL1, PAPPA, SSBP2, DLGAP1, HNRNPM, ZCCHC14, SCIN, VAV3, SCMH1, TNC, NFX1, SOX5, PSD3, MAN2A1, NAALADL2, RFX3, TSHZ2, KITLG, GPC6, PRICKLE1, CTSD, ZMIZ1, KHDRBS1, ADAMTS18, EEF1A1, HS2ST1, LDB2, LENG8, CRPPA, ASAP2, STAT6, SLC20A2, CDH2, FOXN3, CFTR, PCNX4, CLMN, RAI14, RPS14, BTBD9, SCNN1A, DLG5, ARHGEF38, ROBO2, KPNB1, RANBP10, COL4A5, DDAH1, CA12, MYLK, ESYT2, ACSM3, KCNJ16

Column: 41467_2022_34255_MOESM5_ESM.xlsx-PODO-Unnamed_0
Caption: Supplementary Data 2
Genes (1460): TUSC3, PODXL, CDKL5, DSCAML1, KANSL1L, SKAP1, SOBP, DLG1, ST6GALNAC3, HIP1, RNF150, WWTR1, RCOR1, STRN3, NALF1, PKD2, RAPGEF1, PLEKHA1, XRCC5, PCOLCE2, SINHCAF, SORBS1, PPM1L, NAP1L4, GALNT1, PCED1B, RALY, STK3, MAP3K14, TRAF3, FHOD3, SDCCAG8, TOM1L2, CDR2, ERC2, MBOAT2, ESYT2, PACRG, PTPRD, FGF14, RAD23B, SLC25A13, ZHX3, PRKD1, RNF130, PRDM5, KLHL29, PTPN1, TPST1, EPB41L3, VPS41, PDE3A, ANKS1B, PUM3, PPARG, TRABD2B, ATP2B1, TET2, TANC2, DISC1, NTN4, NFIA, CTSD, IQGAP2, JUND, UNC5C, ZSWIM5, DTNA, SETBP1, GHR, MID1, MSN, ST3GAL6, CAB39, DYNC1I1, SBSPON, GRK3, BCR, ITFG1, PRUNE2, TSHZ2, ANO6, FYB2, CHD2, SMAD3, ADAMTS19, PIGR, FOSL2, PDE4D, ASXL3, NPAS3, CAND1, GMDS, GNAQ, ST3GAL1, PLCL2, NKD1, CMIP, PABPN1, PRKG1, LRP1B, ASTN2, SAMD5, SMARCC1, SAMD12, TMBIM6, RAB11FIP1, PARP14, LMTK2, MIDN, RAB8B, MAP3K21, OSBPL8, MAPK8IP3, ANTXR1, EFNA5, LDB2, MAGI2, QKI, MIB1, CYRIB, STK38L, ROCK2, BNIP3L, ACTG1, SEMA3C, WDFY2, IFNAR2, PTMA, DLG2, DOCK4, IVNS1ABP, TBC1D16, BCKDHB, RPS6KA3, ZEB1, MEGF9, ZFYVE9, TRIO, TCF12, MOB1B, SIK2, MALT1, PABPC1, CLCN5, FOS, CNTN4, CSTPP1, TACC2, DHRSX, OXSR1, PTGER3, XPR1, CSNK1D, IL6ST, AP1S3, NCKAP5, ITSN1, PDLIM5, TANK, SLIT3, PTP4A2, ARHGAP6, MDM2, ABL2, SLC7A1, WWP1, CDC42BPB, DOCK9, PLCG2, UBE2H, TNS2, FRMD3, HS3ST3A1, SPAG17, PDLIM1, HECTD1, HDAC7, MME, SLC2A3, PRKCI, AGBL4, VAV3, DIP2B, THRB, NPR3, PRKCA, CTNNB1, CCDC122, PPP1R13B, PTPN12, KIRREL1, AP2B1, NFKBIZ, SESN3, IPCEF1, EXT1, AFF1, CLEC16A, SESTD1, AKT3, UTRN, METAP2, TSHZ1, TERF2IP, TMEM266, PLCB4, PLAGL1, SDC4, FCHO2, TOX, SMG6, INPP4A, DACH1, MTSS1, MED27, SAT1, SLC4A4, LMCD1, GDA, WSB1, TSC22D3, ADGRG1, PPP1R12B, FERMT2, NOTCH2, BICC1, ALS2CL, NPHS2, SRSF5, SLC25A37, LRRC8D, LEPR, ATG7, NAMPT, SNX30, PIK3C2G, BMPR2, MINDY2, ARHGEF10L, MAML2, MLLT3, NAA50, MYO1E, CCNY, UACA, ADAMTS9, BBOX1, RRBP1, ADAMTSL3, EYA4, BICRAL, SMURF1, PFKFB3, NECAB1, PDE1C, EPB41L2, PLCE1, BCAM, DAPK1, HDAC8, PACS1, ZNF33A, KALRN, TOP6BL, UGT2B7, MYOF, SLC2A13, ARHGAP42, ABCD3, SIL1, HDAC4, EPS8L2, FXYD2, SIPA1L1, NHSL1, ZDHHC14, RGL1, CFAP221, ENPEP, SYMPK, RGS12, TRHDE, PAK1, ARRDC4, ZDHHC6, SH3D19, ATP10D, KIF13B, PELI2, ACTN1, CAST, ITGB6, ANXA4, TSPAN9, PCGF5, ST6GAL1, SLC16A5, ATP6V1A, PHTF2, HOXB3, CD44, SMS, CD59, AP2A2, PIK3CB, CDH1, FAAH2, LNPEP, CAMKMT, PROM1, ITGA6, NNMT, NEGR1, MDM4, XKR4, SMAD2, SEPTIN9, MAP3K5, MTUS1, EZR, CDC14B, CCDC198, FBXL7, KLF12, NF1, NDNF, MKLN1, NDRG1, CCDC85C, VPS37B, KIF12, USP36, SERPINI2, FILIP1L, VTI1A, IGF1, GRB2, RAPH1, MRTFB, TBC1D4, MEIS2, GRB14, ARHGEF26, SRPK2, SNTB2, ATF3, WIPF1, EGLN1, ZNF124, SMAD5, WT1, TNS1, INTS3, MSI2, TMOD3, BLNK, RARB, JUP, FAM20C, LUC7L3, GALNT11, IGF1R, ZNF804A, CMSS1, CRPPA, CAMK1D, SLC25A29, ZC3H6, KSR2, GLIS3, ARHGAP32, SLC16A7, PKHD1, TLN2, WDFY3, KAZN, RERE, LPIN2, PHACTR4, CREM, BTBD7, UBE2D2, PIK3R1, GRB10, ATP1A1, PAPPA2, EEF1A1, LLGL2, CDC14A, DOCK8, NLRP1, SEMA6A, USP12, UTY, YPEL2, DOCK11, PAPPA, PHACTR1, C1orf21, ELL2, CDH6, RORA, PAQR5, ARFGEF2, VEGFA, MICAL2, ZNF518A, ZNF438, SLC16A12, NAV2, NRIP1, ADGRL2, DTNB, SOX4, BICD1, CFDP1, SLC44A2, BACE2, STK39, SHISA6, DDAH1, PAN3, KCNMB2, ANXA11, EVL, GRAMD2B, HERC3, BAZ1A, SLCO3A1, BTD, ADAM10, MTR, SHLD2, LRP2, SMURF2, RTN3, ZNF618, IQGAP1, MYO9B, KIZ, CASK, TNIK, SYTL2, TJP1, PTPRQ, AFDN, CLINT1, PELI1, SLC16A10, QTMAN, HNRNPH1, LMO7, HRH1, MYO9A, SWAP70, ZNF280D, SNX2, GLDC, GNB1, TCF4, PDZRN3, DAAM1, TPD52, SULT1C2, CDK5RAP2, KCTD1, GPD2, CYTH1, ATP8B1, YWHAZ, TMC1, CDC42EP3, BNC2, SKI, SEM1, PLA2R1, FRY, TAF2, SORT1, ABLIM2, APLP2, TNFSF10, NCOA1, SNCA, RANBP2, DENND2B, ZNF462, SGIP1, HOXD3, DDX17, MITF, SPATA13, CHCHD3, TBL1X, TNC, NEBL, ASAP1, DNAJB6, HSPG2, AFF3, CORO1C, GSPT1, MOK, PLCH1, CHSY1, RFX2, MCU, CSPP1, PTGES3, RALGAPA2, GULP1, TNFAIP2, KCNJ15, ECHDC2, ZNF609, PPP2R2B, SPTLC3, SLC12A1, MGAT4A, LITAF, MSR1, MICU1, PEAK1, IL1RAP, RBFOX1, ZNF827, BACH1, CEP85L, NFATC3, RANBP17, FOXO3, OXR1, FRYL, SPIDR, MAPK14, RBM47, MYO5B, TMEM51, SLC45A4, TMTC1, DPY19L3, EXPH5, BCAR3, TMCC3, CDH2, HIF1A, CNIH3, PLXNB1, IFT80, MUC1, SNED1, NFAT5, PWWP3A, EMP1, AGFG1, TENT4B, EVA1C, SMAD6, MTMR12, RALGPS1, SPATA6, CDC42SE2, TYRO3, SLC44A1, TLE4, LAMB1, EEA1, VCL, CSGALNACT1, KANK1, ZMIZ1, PALS1, PATJ, TLE1, RNF19A, ACTN4, HYCC1, WFDC2, GTF2IRD1, CRY1, HKDC1, ZFPM2, NPNT, OSBPL10, PDE9A, ITGB1, BABAM2, OPHN1, ARNT2, CCN2, TTC14, ZNF451, MFHAS1, VMP1, SND1, ATXN2, COBLL1, TNFAIP8, FHIT, FAM107B, PCDH7, FRMD4A, CCDC50, HTRA1, CLMN, SGMS1, GIPC1, ZNF83, RIMKLB, CDKN1C, OFD1, SBF2, TCF20, GPHN, SRGAP3, RAB31, F3, PTPN13, PER3, ICE2, GPCPD1, TTLL7, TMEM14B, SPATS2, TNFRSF19, APBA1, ROBO2, CBFB, CFI, ASPH, GOLIM4, ARSJ, UBR3, RAP1B, DOCK1, USP53, PSAP, GCNT2, IL18, HOOK3, FIGN, RHOBTB3, STON2, SPP1, CLIP4, GRIK2, MYO3B, CELF1, ICA1, PARD6G, TRAF5, HERC4, PPP2R3A, INF2, CAPZA2, PITPNM2, SCD5, CUEDC1, IRAK1BP1, LAMC1, AFTPH, TMEM178A, SPG7, RALGPS2, DACH2, SCNN1A, PRKCE, RCAN2, CCDC178, PRKAG2, RCAN1, HSP90AA1, SLMAP, NPEPPS, CC2D2A, CGNL1, RBBP8, SERINC5, MCF2L, GON4L, DIAPH1, PAX2, LARGE1, DCDC1, VAV2, RASAL2, ARHGEF7, MAPK8, RHPN2, PPFIBP1, TSHZ3, RNF24, SIPA1L2, TET3, PLEKHA6, RAPGEF5, PTPRM, PRICKLE2, LMX1B, RAPGEF6, MYH10, STRBP, TNNT2, PISD, CPVL, ZSWIM6, WDSUB1, CECR2, CCDC146, SOD2, BHLHE40, TTC7B, NDFIP2, ATP1B1, FAM228B, HNF1B, TRPC6, CLU, TIAL1, REPS1, KCNJ3, EYA2, IFT43, DENND5A, GTF2I, FRMD1, CACNA1D, FRS2, TSGA10, MSRB3, EPS8, TSTD3P, APBB2, MYH9, RPL13, TMEM150C, LTBP3, GPR39, PCMTD2, VCAN, ZNF277, ITGB5, MCPH1, LRRK2, RTN4, COL4A5, ILRUN, RNF149, PRKAA2, ARHGEF38, TBXAS1, EPB41, CACNA2D3, TBC1D14, TNFRSF11B, DCBLD2, NES, FREM1, MECOM, FKBP5, PARVA, CTTNBP2, SPTLC2, ARMH4, WWOX, CHPT1, CNTN1, EPB41L5, CHN1, PFKP, TENM3, SNRNP70, GNPTAB, HPCAL1, DGKD, CCBE1, ATP11A, MAPKAPK2, SPOCK2, NPC1, LMBR1, PRICKLE1, ABCC5, ZNF331, HSP90B1, GALNT10, PARD3, TRPS1, FLRT2, NHS, P3H2, C1GALT1, GPRIN3, COBL, DIP2C, ABTB2, ZNF846, ACTB, ROR1, DCAF8, TRPM3, ANKRD6, PCSK5, FOXO1, WBP1L, SNTB1, NR4A1, LIMA1, MFSD6, SLC38A1, MAP3K13, MAML3, IGF2R, SMARCA4, CUL4A, MAP1B, COL4A3, ZBTB46, LINC02798, NTNG1, SRGAP1, PDE5A, AHR, WDR41, PTPN21, INPP4B, PRDM16, TJP2, ANK3, SNX29, SYNJ2, ZHX2, LDLRAD4, KIAA1958, TENM2, USP22, CRYBG1, EIF3M, TCF25, DHRS3, MAL, FAM20A, PCBD2, SLC7A8, SLF2, RYR3, INTS6, MBNL1, MXRA8, SCMH1, DCLK2, ITPR1, EPB41L1, NCEH1, PPP4R1, CA10, NCK2, CHP1, ABHD2, ADD3, CASZ1, HUNK, JADE1, MYO10, ARHGEF10, SLIT2, CCN1, PHLDB2, ARHGAP19, SUSD1, L3MBTL4, CREB5, FGD6, SPTBN1, CNTLN, CADM1, DNAJC1, CD24, HSPA12A, PDE1A, MPPED2, RREB1, UBE2W, DCDC2, RYBP, ANXA1, PHACTR2, JARID2, GAB1, COA1, ATP1B3, CADPS2, AAK1, LAMA5, TNS3, TRAM2, SVIL, PITPNB, ROBO1, ARL15, PARP4, SFMBT2, GALNT18, KIFC3, MIA2, MAP3K1, FLNB, SCLT1, GPI, SLC49A4, TNRC6C, ARHGAP8, ITGA2, CRACD, STX12, ABI3BP, OSBPL9, EHMT1, SLC9D1, GRIK1, COL27A1, KIF26B, IQCK, KCNIP4, PPP6R2, TRAPPC10, TNFRSF10B, NR3C2, SIPA1L3, ETV6, JAZF1, TAOK3, DOCK5, SCIN, ETNK1, ETS1, CALD1, HOMER1, KAT2B, PER1, CABIN1, MICAL3, PKP4, DLC1, STRN, FOXP1, RSU1, GAREM1, GARRE1, NUP98, EYA3, SLC35D4, TANC1, ZBTB7C, TIMP3, PTPRJ, CTNNBIP1, THSD4, DEPTOR, NINL, CCDC57, CLIC4, MBP, XYLT1, PAM, PAWR, CYS1, SKIL, SULF2, GPC6, WASL, FAT1, GRK5, PITPNC1, RABGAP1L, DENND4C, ZNRF3, TIAM2, CD55, FNBP1L, RNF213, PLEKHA7, LRRFIP1, ANKH, LRCH1, NRP1, WASHC1, PCNX2, FUT8, SAMD4A, JMJD1C, ANKRD13A, INSR, LNX2, NEDD9, PPP1CB, GRIP1, CPM, CORO2B, KANSL3, MCC, NAALADL2, MYO6, OSMR, MAGI3, RABGEF1, FYN, GLUD1, WNK1, ABLIM1, CACNB2, PLCL1, PDXK, PCCA, MFF, CPEB4, LUC7L, STAT3, SLC20A2, MEF2A, UGCG, B4GALT1, ARHGAP26, TP53BP2, SGPP1, TACC1, ARID5B, CRISPLD2, DST, ADAM9, USP46, SHB, FMN2, TBC1D9, ABCC3, COL18A1, RHOBTB1, LPP, PPARA, SLC26A7, ZNF10, ARRB1, SGMS2, RASSF8, PTK2, HIPK2, CMYA5, XKR6, BMPR1B, RASGRF2, CAMSAP2, STK32B, CYFIP2, SLX4IP, CHD7, PACSIN2, NPHP3, MAST4, SEMA5A, ACSL4, MAP4K4, MDFIC, CARMIL1, CCSER1, CD2AP, RETREG1, TMEM117, VGLL4, ITIH5, IQSEC1, COL5A2, GSN, MAPK1IP1L, LIMS1, ARHGAP10, APPBP2, GALNT7, ZFP36L1, PBX1, GLCCI1, WLS, MACC1, FHL2, ATP6V0E1, KLHL42, BCL2L1, SF1, MYO5A, FANCL, KLHL13, UBAC2, RAB3IP, GNG12, CDK6, ARHGEF28, PLSCR1, RHOA, PILRB, TMEM123, LENG8, APP, ABCB1, NAPEPLD, RABGAP1, NLGN1, AGO2, PLEKHG1, CPEB2, SOX6, WDR72, FOXP2, CRIM1, KCNJ16, RHEX, TMTC2, ZNF33B, GRAMD1C, MAGI1, NFASC, STOX2, COL8A1, RAB10, SH3RF1, GATAD2A, EFCAB13, AGAP1, SORBS2, KIF13A, CHL1, FOXN3, CTTN, FAM110B, CYSTM1, ZFAND5, ABCC4, SLC6A6, GCC2, ZFHX3, COL4A4, TXNRD1, PAPSS2, RAP1GAP2, GIT2, CCDC91, SLC44A3, PSEN1, NCOA2, FRK, TBC1D8, ELOVL7, RGL3, CCND3, CREB3L2, FREM2, RAB27A, TGFBR3, CLIP1, ANKRD44, RAB7A, NFIC, ENSA, SOX5, IARS1, CAPN2, SLK, SRGAP2B, MOB3B, MED13L, COL4A1, NXN, SFMBT1, PITPNA, SRSF4, PGCKA1, PALM2AKAP2, ACER3, NFIB, FBXO21, BCL2, PCNX4, CPNE8, PTPRK, ABI1, NFKB1, GNAS, TGFBR1, GALNT2, TOX3, SNRK, KLHL24, AKAP13, ENO1, TRIM2, PHF21B, SCN2A, PARD3B, MTHFD1L, CEP70, SPATA6L, SPOCK1, BEND7, PTPRO, RYR2, NUP214, ACSM3, SUGCT, ZNF521, ALDH1A2, INTS12, PDLIM2, HNRNPC, CTTNBP2NL, MYL6, DPYSL2, PTEN, TMEM178B, IQSEC2, FNBP1, NEDD4L, TSC22D2, FBXO34, ERBB4, PIP4K2A, TSC22D1, SSH2, TFCP2L1, NR6A1, CTDSPL, KITLG, STAU1, RASA2, PPP1R9A, MAP7, ARHGEF12, CHD4, KLF6, ENTREP2, DNM2, CR1, SHROOM4, CTBP2, BACH2, LGALS8, LIMCH1, TPM4, SIM1, SLC8A1, FGFR2, DLGAP1, CRTC3, RUNX1, WIPF3, FGF13, STAT6, OSBPL3, GALNT14, ATRNL1, ARHGAP24, ATP10A, CERS6, MYO1B, ITGA9, SEMA4B, CA12, ARHGEF3, TPM1, GRHL2, WDR49, B4GALT5, ASAP2, PTGDS, CELSR1, ADGRF1, NRG1, SEMA4D, MYO15B, CDK8, RBMS1, PDE3B, NSMCE2, TAF3, DPP6, CASR, CLIC5, MGAT5, FHIP1A, EPAS1, SLC1A1, FMN1, SHROOM3, POLR2J3, DNAH14, DGKH, PAX8, RBM6, PTH2R, PDE10A, NR1H4, SLC14A2, PLPP3, PHIP, ESRRG, TOP1, NCOA7, FGD4, AUTS2, SSBP2, PTPN3, MACF1, THSD7A, CD47, ITPR2, DCN, NRG3, NPHS1, NCOA3, STS, ZCCHC7, DLG5, SKAP2, PCBP2, PDE7A, DHX9, GATA3, CBLB, STK24, KCTD8, SULF1, SRGAP2, CTNND1, NPAS2, LRRC2, ARHGAP28, NFX1, DNAH7, PDE4DIP, MYO1D, FAM171A1, EPC1, EIF2AK3, PPP3CA, FARP1, LRP11, ENAH, KLF7, RIN2, ZBTB1, PTPN14, PUM1, UBA6, FAF1, KIAA1217, SGPP2, CELF2, SMYD3, PHF3, GSE1, INO80D, WDR26, PAPSS1, AMOTL1, PTH1R, RERG, RLF, FRMD4B, HYDIN, TBL1XR1, RAB11FIP3, ZMAT1, DPY19L2, CEMIP2, HLA-A, TSPAN2, CCNL1, FRAS1, ANXA3, UBR4, CACNA1C, AKAP12, BCAS3, WWC1, SAMD4B, ADGRG6, ARFGEF1, PDGFRB, RAD51B, LMNA, FNIP2, SNX25, SDK1, RALYL, FGF1, ACSS3, HMGN3, SLC4A7, SEPTIN11, TTC3, CNN3, NUMB, ARRDC3, CRTC1, DNAJC5, SNX9, S100A6, HPN, MGLL, PPARGC1A, MAP3K20, GSTCD, RFC1, BICDL1, CPEB3, RIPOR1, PLPP1, LCOR, C12orf75, ANKRD33B, UBAP1, AASS, GPC5, PDE7B, TCF7L1, LRRFIP2, ARPC2, LRBA, FAM81A, LSAMP, TES, DYNC2LI1, ARFGAP3, FNDC3A, ELF3, MET, CHD3, ANKRD10, LPCAT2, IQCJ-SCHIP1, TBC1D22A, PLCB1, ACSM2A, RNF145, SPAG9, SIK3, RNF144B, THBS1, SRGAP2C, CENPC, TOM1L1, TGFBR2, MARK1, CDKL1, FER, RDX, SPIRE1, COL4A2, EIF4G3, PCMTD1, NLK, ZRANB2

Column: 41467_2022_34255_MOESM5_ESM.xlsx-ENDO-Unnamed_0
Caption: Supplementary Data 2
Genes (1225): CHD2, KLHL29, TENM1, PECAM1, UACA, DUSP1, GNB4, BLNK, ACER3, CDC14A, RASIP1, UMAD1, GRAMD1A, PPP3CA, SIK2, NEGR1, CDC42BPA, SCIN, ZNF292, SESTD1, PDE4D, RHOQ, SLC44A1, FCHSD2, TNFAIP8, CYS1, NRG1, ARHGEF38, SEMA4B, SHROOM3, PTH1R, SFMBT1, PARP14, PLEKHA6, CCDC198, PPP1R16B, FANCC, SPRED2, DAPK1, FKBP1A, GALNT7, MSRA, HDGFL3, PIAS1, ADAM17, STPG2, SYNE1, GALNT14, ARID5A, DIP2C, NHSL1, MGAT4A, NINL, LARP1B, TNS3, KIF21A, PRUNE2, ROBO1, RNF24, COL18A1, BCL2, PDCD4, ZNRF2, CRYBG3, ARHGAP26, SLC14A2, KITLG, GPI, KLF2, PDLIM5, TOX, ADGRL4, ADD1, RBPMS, PALLD, DISC1, TANC1, TRAPPC9, GPHN, BCR, PIK3R1, CA12, SEC14L1, MYO10, MYO5B, BMPR1B, LDLRAD4, TMEM87B, ACTN4, SLC20A1, NAV3, PTPRJ, NOTCH4, SHANK3, COL12A1, FGFR2, PHLDB2, DCDC2, FBXO11, HERC1, LMO7, RRAS2, PLCB4, MTR, FYN, TSHZ2, PLD1, ITPKC, WDR72, ZNF438, EPS8, FREM1, ZBTB46, DPYD, NR4A1, SNX29, HDAC4, IKBKB, HUNK, COL4A2, MID1, NAMPT, NFIB, PDE9A, PRKCH, FARP1, BHLHE40, DNM3, LAMC1, TAMALIN, IQGAP2, PTMA, XKR6, EPHA7, ZNF254, NCOA3, RGL3, DIPK2B, CELF2, TPM4, COL27A1, ZDHHC14, SEMA6A, LIMS2, CEP85L, NUAK1, GLDC, PAX8, ITPR1, SLIT2, KIZ, ROBO2, LYPLAL1, RNF145, SEPTIN11, TSPAN9, EPB41L4A, ATP9A, PDE10A, PHACTR1, GNAI1, ARL15, FRK, MACROD2, TRPM3, CACNA1C, ASXL3, TOM1L1, MAST4, DTNA, CADM1, SLMAP, KDM5B, DSCAML1, GALNT18, ARID4B, SUGCT, ABL1, PALS1, PARVB, BACH1, VEGFC, CHN1, TFDP2, KANK1, RSU1, SMAD1, FGF14, TAF1, PDE7A, MAP3K13, CCDC88A, COBLL1, TEK, CFAP69, RAI14, SSH1, MAGI3, SSH2, NTN4, SH3BP5, LEPR, STIM2, CEP112, BMERB1, SLC2A3, MBNL1, LMBR1, TNFSF10, STS, LARGE1, RRBP1, USP53, ERC1, PDE3B, STX12, AP1S3, INSR, ADCY4, GRAMD2B, KIF12, MUC1, MIPEP, ADGRF1, AKT3, AK3, PPP1R9A, SLC26A7, ITPR2, YBX3, ARAP3, SLC11A2, ARHGAP6, PCDH7, ELMO1, KIAA1958, MYH9, RERG, SLC45A4, ARHGAP17, JMJD1C, ELF2, MIDN, CTNND1, PDZD2, SLC20A2, RAPGEF1, GSE1, HEG1, CYFIP1, GIPC1, GPM6A, SH3RF3, NLK, PLSCR1, CAMKMT, RNF150, HIPK3, NR3C2, RHOBTB3, SLC30A7, RAP1GAP2, LIMCH1, DAB2IP, PARD3, RAPGEF4, PICALM, NEDD9, GK5, STT3B, KSR2, PTPRM, ADARB1, FRMD4B, MYO3B, NFKBIZ, FN1, FNIP2, CCDC146, ARID5B, NAV1, MEIS2, ITGB6, TTC3, NEO1, WWC1, CFAP221, CAMK2D, BBOX1, EFNB2, SPAG16, PCGF5, APBB2, HYDIN, CNST, PRDM16, PREX2, GTF2IRD1, LAMB1, ZNF423, PTPN14, TBCD, ANKS1B, SHANK2, KANSL1L, DCLK2, SOD2, MAML2, IL6ST, KCNJ16, TNFRSF19, PDS5B, PLPP1, OGDH, SPARC, SPTBN1, ITGA5, MSR1, HIVEP2, LUZP1, GPRC5A, MCF2L, ASAP1, ARRDC3, ZNF521, FAM171A1, SENP7, IPCEF1, ENOSF1, PAQR5, PELI1, ABCC5, LRCH1, JAZF1, RAB11FIP1, STXBP4, PRSS23, CUX1, ABLIM1, PKD2, CTTNBP2, DNAAF9, ACSM2A, RBMS2, RAD9A, CYTH1, DNM2, STK39, CRIM1, TJP2, MAP4, HNRNPM, ZFPM2, ECE1, ETS2, AGBL4, PDGFD, DIAPH2, COL4A5, RNPC3, ABCC1, PPP3R1, NFATC2, SEPTIN9, VGLL4, TRHDE, ANO6, ABCC3, RPS6KA2, RALGPS1, TSPAN14, ANKRD36, SPAG9, DEPTOR, THRB, MFHAS1, LSAMP, ST6GALNAC3, KLF9, TOX3, MYO6, PAPPA, ABTB2, DISP1, GOLGA8B, CCNY, ITGA1, ATF3, SECISBP2L, FOXO1, FAM107B, FOSL2, ZMIZ1, SULT1C2, FRY, ZNF618, GAK, KCNJ15, NUP88, MIA2, SAMD5, ARHGEF10, SLC12A1, APP, ERBB4, STOX2, SRGAP3, WNT2B, CTNNB1, ACAP2, CAMSAP2, LYST, SDC4, KCTD8, CD44, SNTB1, TGFBR1, ASTN2, SLC9A9, PLXNA2, ARHGAP42, PDE5A, SOX5, SLC1A1, MGP, DOCK7, NOTCH2, TMEM245, ARHGAP10, CTTNBP2NL, DTNB, PCED1B, PDE7B, RHOJ, GLCCI1, PLEKHH2, CADPS2, KIAA1671, XAF1, SLC4A7, ADAMTS6, LAMA4, PRKCA, PACRG, SIPA1L1, SLIT3, PPARGC1A, SGPP2, FXYD2, AKAP12, ITM2B, PLCH1, GULP1, CSGALNACT1, RDX, GMDS, TMTC2, PTPRB, ALG13, CACNA1D, DNAH14, SDC2, IL18, SUSD6, PLSCR4, PTPRG, MARCHF3, VWF, ZNF83, IQCH, ELK3, MICAL3, CCSER1, AGAP1, SERPINB6, CDH5, LNPEP, CHSY1, CCDC148, SMS, MICU1, CEMIP2, ITGA6, AHCTF1, ENO1, TOP6BL, ESYT2, MECOM, ITGA2, SLC16A5, NOX4, UVRAG, PRICKLE2, RBBP8, ABI3BP, SEMA4D, FGD4, FHIT, SLC35F5, GNAI2, MYO1E, NDRG1, PPP3CC, PTGER3, ENG, PAWR, PARD3B, PLEKHG1, ANXA3, GOLM2, VWA8, MAP7, DYSF, CNNM2, TBC1D8, LMCD1, HOMER1, MAP3K21, ABR, PLEKHA7, AKAP13, GALNT10, RNF213, ITSN2, VCAN, IFT88, MYRIP, MYH10, RALGPS2, EPS8L2, DOCK11, PTPN3, PRKAA2, GARRE1, CDH6, HMGN3, SHB, HDAC7, NCOR2, MAP3K3, CNTN3, ANXA4, NFIA, APPBP2, LRRC8D, CCDC91, MAP3K1, RFX3, FKBP5, NHS, ATXN3, AUTS2, SHROOM4, ADAMTSL3, ACSS3, TPD52, CMIP, SASH1, SOCS3, ADGRA3, NKTR, DLC1, NKAIN2, PATJ, AEBP2, TRABD2B, TNIK, SGMS2, FHOD3, SKI, RELL1, CGNL1, BMPR2, DYNC2LI1, EYA3, PIK3C2G, NCKAP5, RBFOX1, TNS2, PALMD, MCCC1, CTDSPL, ITGA3, CLIP4, SUN1, ENTPD1, RALGAPA2, PRKCI, LRRIQ1, PTBP3, SNRK, SPAG17, PFKP, RARB, KIFC3, ADIPOR2, NR1H4, PCDH9, ANKRD13A, FEZ2, NOS1AP, MAGI1, SFMBT2, SMARCA2, SPATA6L, ENPP2, ATP11C, SLC16A12, NCKAP1, SBNO2, ARHGEF3, SAMD4A, EIF2AK3, UGT2B7, CCDC178, COL4A4, MTMR10, ETV6, CEP170, PTK2, STK33, CLYBL, KCNJ3, LRP1B, SETX, ACTG1, HIP1, KIF13A, CRLS1, NCEH1, PBX1, CMTM8, PPP2R2A, TMEM51, PON2, FBXL2, ITGA9, COPA, PIK3R3, COL4A1, NALF1, GNAS, REEP3, ITGB8, EPS15, ATP8B1, CALCRL, PDE3A, ZNF10, TEX9, QKI, FIGN, NEBL, TM4SF1, RGL1, URGCP, ACSL4, MACF1, PITPNB, BICC1, RIN2, A2M, PPP2R5A, ZNF44, SAT1, MAGI2, GRB10, VCAM1, ARHGEF12, PDE1A, MINDY2, PRKAG2, SULF2, ZBTB20, SCNN1A, ABCG1, FUT8, RAB31, CYFIP2, EVA1C, RHEX, EPB41L1, PAPSS2, LRRK2, P3H2, NPEPPS, TFCP2L1, TRAF3, PCNX2, TC2N, MAP2, MYLK, PPP1R13B, EFCAB6, PKHD1, PITPNC1, SH3RF1, SPEF2, VMP1, SAMD12, ERRFI1, ANKS1A, NME7, THBS1, MDFIC, SGPP1, STK38L, ACSM3, ABCA5, SMCHD1, CLIP1, NOSTRIN, FAAH2, LHFPL6, GSN, XPR1, CNOT6L, MTUS1, TMTC1, SCMH1, WARS1, CHIC2, HPCAL1, ARNT2, LRBA, TFPI, TSGA10, MAML3, CD2AP, FNDC3A, EXOC2, HNF1B, ADAMTSL1, CNTNAP3B, CDH13, PLXND1, DDX3X, TCF7L1, EFCAB13, EGR1, CNTLN, PIK3C2A, CPM, COBL, ANO2, WWTR1, CHST11, NEDD4, FHIP1A, SGCE, FLI1, TACC1, KLHL5, PREPL, SPTAN1, THSD7A, RAP1A, CRISPLD2, FRYL, LLGL2, KLF7, SLC60A2, PLEKHA1, EXOC6, KAT6A, SRGAP2, LGR4, FREM2, RBMS1, GNA14, CDK17, C1GALT1, CACNA2D3, ADAMTS9, PTPN12, EPHA4, RUNX1T1, CD59, RPGR, SIM1, SUMF1, NXN, DSE, LDLR, EPB41L5, KCNIP4, PODXL, MCU, MSN, ARHGEF7, ADK, ADGRG6, CDH2, ARHGAP32, BCKDHB, INPP5A, ZFP36L1, ELF3, RGS12, RFX2, GRK5, UBE2H, MSRB3, HSPA12A, BNC2, BTBD9, CMTM4, ADGRF5, TENM3, TRIM2, RUNX1, MCTP1, TBL1X, CHL1, TPST1, PDE1C, FAT1, ZNF655, IFI16, DYNC2H1, DACH1, KALRN, SNED1, CSTPP1, IL4R, ADAMTS1, SLC25A29, ARHGAP8, KMT2E, FRAS1, PAPPA2, CPNE8, PLXNB1, KLHL13, RAB3IP, GRB14, TRPS1, RB1, GATA3, PTPRD, VOPP1, RUFY3, TBC1D1, ITSN1, SDCBP, MGAT5, KAZN, GSK3B, TBC1D15, USP54, JAG1, TCF12, PRKN, TNFRSF11B, MACC1, MITF, DCBLD2, FUS, CD9, ANK3, SLCO2A1, EXOC6B, SNTB2, MYEF2, CNTN4, MCC, CYP7B1, EGFL7, PCLO, ARHGAP24, STAT5B, ESRRG, CRYBG1, EMP1, SLC8A1, CLCN5, RHPN2, CRTC1, RBM17, UBE2D2, ERC2, PLPP3, PIP5K1A, MYCBP2, PLEKHA2, SUSD1, CDC37, PRICKLE1, TGFBR3, CCNL1, ATP13A3, PROM1, SIPA1L3, MYO9A, DMD, TIMP3, DENND5B, DLGAP1, EZR, INPP5D, DOCK9, GLS, FAT4, RAP1B, FYB2, SH2D3C, MAP3K5, NCALD, PLCB1, RASGRF2, KCNT2, SOX6, ZFP36, EFNA5, OFD1, ZNF331, ST3GAL1, TLN2, UTRN, ETS1, BAZ1A, RASAL2, EGFR, HKDC1, BMPR1A, TBC1D22A, PDXK, EPB41, S100A6, LIMK2, AIG1, PTPRF, LRP6, TCF4, SPARCL1, ATP1B1, RALYL, ARPC2, TRAK1, RBM47, PDGFC, ATP2B4, RAPGEF5, UBE2D3, UBAP1, MOB1B, CACHD1, NR6A1, NPDC1, NFX1, CPVL, RETREG1, SP100, FOXN3, SLC38A2, PARP8, YES1, NPTN, VAV2, OSBPL10, JADE1, MYH14, SULF1, SLC44A2, LRP2, SPTLC3, SKAP1, SIPA1L2, UBR5, NEDD4L, AMOTL1, MOK, CLDN10, FBXO17, PXN, CCN1, ACACB, LIFR, MSI2, RIMKLB, MRTFB, FOXP2, GOLPH3, GPC6, TTC28, ARGLU1, RHOBTB1, CYRIB, SLC38A1, TGFBR2, HOXB3, CCDC30, NFAT5, SCN2A, FAM20A, NAALADL2, ASXL1, IFT74, RAPGEF2, GDA, GNB1, IMMP2L, NLGN1, NPAS2, PCSK5, FBN1, ADGRL2, HPN, FOS, DPYSL3, PPM1H, NCOA7, GALNT11, PRKCE, PLEKHA5, YAP1, PDK4, CCDC3, MET, RASGRP3, ERG, WWOX, SMAD3, PLCG2, KIRREL1, PREX1, HECW2, TMEM117, GPC5, TNFAIP2, HK1, SPRY1, SYTL2, ODF2L, PTPN13, UHRF2, NEK11, PLAT, AFAP1, FAM110B, NPC1, NPNT, COL4A3, OXR1, SLC49A4, MCL1, AHI1, SEMA5A, GRAMD1C, GRIP1, TCF7L2, SNX30, SEMA3C, LRMDA, PISD, DLG2, UPF3A, FLT1, PTH2R, ARSJ, SDK1, SPATS2L, MYO15B, HSPG2, NRG3, NF2, FGD5, PGCKA1, DOCK4, DNAH7, ZBTB16, TMEM178B, IRAK3, CHRM3, ZNF385D, PRKD2, DENND2B, TBC1D4, PPP2R3A, IGF2BP2, CYSTM1, ROCK2, PPP1R12B, SMURF2, CBLB, ANXA11, ZEB1, IQCJ-SCHIP1, ZNF827, NLRP1, PHLPP1, MEF2C, BICDL1, RABGEF1, RORA, HLA-E, SCFD2, CYYR1, RBMS3, ALDH1A2, BACH2, CASR, TNC, TNRC6A, STARD13, CLMN, PKIG, TPM3, SWAP70, MYO1C, ZHX2, MEF2A, IVNS1ABP, DCDC1, MAL, SLC44A3, RNF149, ENTREP2, CHSY3, GAREM1, MEGF9, PLA2R1, PARD6B, ANTXR1, KSR1, CD46, FBXL7, HMBOX1, RBFOX2, CDKL1, KLHL2, DENND5A, AGTPBP1, ECHDC2, CDK14, CFLAR, DPY19L2, TPCN1, TPM1, GFOD1, FOXO3, DOCK6, TCAIM, PAX2, ARHGAP31, GLIS3, CLIC4, CELSR1, CDH1, MAP4K4, PAK1, NSD2, TBC1D14, MPDZ, EMCN, ANK2, PPARA, TSPAN5, PDLIM1, ARHGEF10L, SPIN1, L3MBTL4, MCTP2, GRHL2, KIF26B, GPR39, GCC2, SHTN1, DAB1, KCTD1, TNS1, NCOA2, EBF1, FHL2, PIK3C2B, STOM, HIVEP3, NBEAL1, ZNRF3, ARMC9, FAM20C, CAMK1D, CHP1, PROSER2, FMN1, TMOD3, PLS3, RFTN1, PKM, EPAS1, GNAQ, TASP1, TP53BP1, FLNB, PCBD2, CCNL2, HLCS, LDB2, STRBP, MAGED1, CCDC57, PAPLN, MBP, PTPRE, PIP4K2A, CRIP2, PGM5, CLSTN2, MAPK10, SYNJ2, XRN2, C12orf75, GALNT1, AOPEP, PALM2AKAP2, CREB5, ANKRD28, PEAK1, PSD3, INPP4B, EPB41L2, TMEM232, ELOVL5, JARID2, ABL2
